Paper: PMC5972370
Source: Rummagene, which extracts columns of genes from supplementary tables. Genes are given as human symbols even where the study used another organism, and not in the table's order.

Column: v1.xml-Table_1-Protein
Genes (12): CRKL IRF9 PRKD2 PRMT1 RACK1 STAT1 STAT2 STAT3 STAT4 STAT6 TBX5 USP43
